Paper: PMC7372882
Source: Rummagene, which extracts columns of genes from supplementary tables. Genes are given as human symbols even where the study used another organism, and not in the table's order.

Column: 12906_2020_3022_MOESM1_ESM.docx-0-Gene_name
Caption: to normalize the gene information. Detailed information of putative targets is provided in Table S**1**  Additional file 1: Table S1 The putative targets of SP
Genes (608): IDO2, FFAR1, S1PR3, GLS, DHODH, PIK3CB, FYN, MPG, ACACA, NFATC3, HDAC4, CD86, AKR1A1, NR3C1, CYP17A1, FCER2, RORA, PRSS3, NFKBIA, PTGS1, WRN, FABP2, F7, VEGFA, MAP2, CDKN1A, IRF1, STAT3, HSD11B1, GABRA5, NR1I2, VCAM1, CHEK2, NPEPPS, PADI4, RELA, ALDH2, F2, LITAF, PPP2CA, PPP1CC, CA2, HSP90AB1, CAMK2B, PI4K2A, CAT, MPO, AGTR1, PLA2G1B, RGS4, NCOA2, SAE1, NUAK1, MMP2, SMAD2, MMP8, CSNK1G2, HDAC9, PIM2, FGF2, IL5, CCL11, PTGFR, RASA1, PPP2R5A, TLR9, ADH1C, PTGS2, ERN1, DCAF5, CHRM4, CDK5R1, PSIP1, RB1, CSF2, UBE2I, PTEN, UGT2B10, NFAT5, FNTB, CXCR1, YES1, MPHOSPH8, PGD, NFKB2, LSS, MDM2, DRD4, ALK, CCR4, IDO1, TGFB1, UGT1A3, GABRG2, PKN1, PPARA, CYP2C8, NFKB1, TRA, LYZ, NCF1, DLD, IGF1R, IFNG, KCNQ1, PPARG, S1PR4, GAA, PABPC1, DIO1, TERT, DHCR7, STK33, UBA2, HIBCH, RXRA, F3, GSR, RAC1, UGT3A1, PTPN6, E2F1, FLT1, AKR1C3, MAPK8IP2, RAPGEF3, COL1A1, ABCB11, LTB4R, ERBB3, ADAM17, PIM1, POLK, SPP1, SLC6A4, RBP4, PTAFR, PECAM1, ATF2, SMN2, CD80, SLCO1B3, UGT2B7, PAFAH1B3, TP53, ADORA3, ATP5F1B, MAPK14, ITGB1, ABCC1, HIF1AN, CSNK1G1, GSK3B, CD40LG, RUNX1T1, C5AR1, GRK6, ADRB1, HAS2, CYP3A4, HSF1, BAX, POLI, GNAI1, CXCL2, CYP1B1, MIF, COL3A1, KDM4C, AKR1C1, NAMPT, AHSA1, PRKCA, PREP, PTGIR, MTOR, AMPD2, KCNH2, CA12, DRD2, PARP1, MAPT, XDH, CCNB1, GABRB2, CA3, GFER, ABCB1, NR3C2, CA14, STK17B, HSD17B3, AR, PRKACA, AMY1A, FABP1, CA5B, CCL2, PSEN2, MAPK3, ESRRA, PRSS1, POLH, FEN1, CDK1, FLT3, CYP2C9, MMP10, SLC2A4, ADRA1D, ATAD5, ALPL, CLK3, AHR, KDM3A, NPC1L1, FNTA, SULT1E1, CHUK, UGT2B11, CD81, PPARD, KDM6B, CA4, FASN, IL2, SCD, CCNB3, SELP, DAPK1, SIGMAR1, PLK1, CA1, PADI2, HCAR2, CYBB, ALOX15, GLO1, TNKS, MDM4, CREB1, CSNK2A1, CTDSP1, CDH1, EGF, NR1H2, S1PR1, AKT1, THRA, GRM2, BTK, MET, PRNP, PTPN11, CCN2, C5, PRSS2, PTK2, PIK3CA, INS, HSPA5, MMP13, CD247, AURKB, NR1I3, TYR, PTPRS, APH1B, CXCL11, BAP1, ACP1, GABBR1, HSD17B1, EYA2, PTPN2, GSTM1, TTR, MYC, SCN5A, ENPP7, PSEN1, CTRB1, RUNX2, CASP7, GALK1, GRIK1, NR1H3, HDAC10, S1PR5, CASP9, MAOB, HDAC1, TBXA2R, PPM1B, SREBF1, MGAM, DRD1, CRP, CA7, PFKFB3, RNASEH1, TPMT, HK2, SLC22A8, RAF1, IL10, MPI, MYLK, E2F2, ST6GAL1, ADORA2A, UGT1A8, FOS, ARG1, MME, CD38, PLG, NR1H4, MMP9, APEX1, NQO2, HIF1A, MAPK8, GSTM2, HERC5, GJA1, RARA, CSNK2B, HDAC11, ITGA4, PTGER3, INSR, SLCO1B1, SLC6A2, SERPINE1, AKR1B1, ALDH1A1, PDE4B, LCK, CHRM2, SMAD3, VCP, SELE, NGFR, SLC22A6, CYP51A1, NKX3-1, RACGAP1, FABP5, FAAH, TOP2A, YWHAB, GAP43, FDFT1, INPPL1, MAPK1, GSTO1, GLI3, ACP3, SIRT1, CHRNA7, ERBB2, CA9, F10, SCN9A, GPR35, SELL, ESR1, GAPDH, PYGL, RORC, ABCG2, CYSLTR1, PYGM, NEK6, GABRA1, ALOX5, HMOX1, ALOX5AP, GSTP1, ESR2, CA6, HCK, CXCL10, HDAC3, MAOA, NR2E3, PTGDR, ADRB2, EGFR, HSD17B2, CCR3, KDR, GET3, VDR, FASLG, CTBP2, IL6, C3, GFAP, CCND2, GABRA3, CASP1, BIRC5, GCK, PTPRF, ADRA2C, GRIK2, HTR2A, CES2, GLI1, CALM1, MMP12, S1PR2, CNR1, CISD1, FTO, CSNK2A2, CDC25B, EPHX2, RASSF1, CYP1A2, PTPN1, PLAT, KDM4A, EIF6, OGFRL1, PRKCB, BCL2, HSPB1, EDNRB, NCOA1, ADRA1A, COMT, EHMT2, CCNB2, TNF, ALOX12, NQO1, SNCA, SLC2A2, HPGD, CCL3, PSENEN, PBRM1, ELANE, PIP4K2A, PDE3A, STK16, CHRNA2, SRC, PGR, CXCL8, CBR3, BCL2L1, CLK1, FXN, ALB, PTGER1, CDK5, CCR1, PDE4D, SLC22A12, ATP12A, CTNNB1, SLC22A7, GSK3A, GABRA2, PRKCG, HDAC5, RPS6KA3, SORD, LTA4H, TNFRSF10B, NOX4, EDNRA, HSP90AA1, DPP4, CA5A, STAT1, DNMT1, PIK3R1, AMY2A, NEK2, DRD3, PTGER4, ADORA1, MAP4K2, SREBF2, ALPI, NCSTN, PTGDR2, BCHE, UGT1A7, SLC6A3, THBD, SOD1, MCL1, EZH2, OPRM1, KDM4E, SHBG, CYP2D6, CDC25A, PSMD3, TDP1, MAP3K5, PAFAH1B2, IL1A, CASP8, CASP3, NOS3, AVPR2, JUN, CDK4, SYK, GPBAR1, CCND3, CCND1, SCN10A, DIRAS1, HSD11B2, ALOX15B, BLM, IGF2, P4HB, IL1B, THRB, IGFBP3, CYP19A1, TLR4, AKR1B10, TMPRSS11D, CDC25C, NOS2, CDKN2A, PON1, PLAU, HDAC6, BAZ2B, CDK2, PCOLCE, HTRA1, HMGCR, NMUR2, HDAC2, CLDN4, AKR1C2, BACE1, GRIN2A, G6PD, FABP4, UGT1A9, TOP1, CBX1, NFE2L2, CA13, EIF4H, CYP1A1, ELK1, PTGES, ADRA1B, NR0B2, ADRA2A, IL4, POR, TBXAS1, CFTR, TNKS2, CHRM3, APH1A, FABP3, MMP3, PADI1, SIAE, PDE5A, AKR1C4, CTSD, MMP1, PLAUR, CHRM1, PTGER2, APP, SERPINA6, PRKCH, PCSK9, CDK6, HDAC7, HDAC8, BAK1, CES1, USP1, GLRA1, POLB, AXL, ACHE, PADI3, CYP2C19, SLK, RGS12, DUOX2, CAV1, ODC1, ICAM1, ITGB2, PIK3CG, ADAM10, SQLE

Column: 12906_2020_3022_MOESM4_ESM.docx-0-Name
Caption: These related targets of SP in treating TAO were then put in STRING tools [**4**]  Additional file 4: Table S4 Information for overlapped targets after PPI analysis
Genes (127): XDH, CCL11, SELL, CD80, ACP1, HAS2, TP53, SOD1, ITGB2, ADRB2, TLR4, HMOX1, CXCL8, IGF2, HIF1A, RGS4, PPARG, IL4, SCD, CYP2C19, JUN, CYP2C8, CYP2C9, ALPL, HSD11B2, AKT1, NFE2L2, CD40LG, NFKB1, LYZ, NR3C1, GFAP, CCL2, CASP3, SELE, AGTR1, EZH2, ICAM1, VDR, COL1A1, PTGS2, CYP2D6, STAT3, CDKN1A, PLAT, INS, ALB, PTGER4, RB1, MPO, EDNRB, NAMPT, THRB, ITGA4, SIRT1, MME, AR, IRF1, MMP12, PARP1, CYP19A1, TLR9, VEGFA, ABCG2, HERC5, PYGM, MMP9, PPARA, TNF, BCL2L1, IL5, MAPT, BCL2, CA5A, EGF, ABCB1, FABP4, RELA, CYP1B1, SERPINE1, STAT1, S1PR1, IGFBP3, IL1B, MAPK1, TGFB1, GSTM1, CCR1, IFNG, CXCL10, RARA, IL2, CCND1, CXCL11, CYP3A4, PTEN, BAX, FCER2, NOS2, GSTP1, IGF1R, GSR, CASP8, PTGER2, MMP10, IL10, THRA, SERPINA6, VCAM1, CXCL2, CD86, BAK1, MAPK8IP2, MMP3, FASLG, MAPK3, CCN2, IL6, CAT, ESR2, EDNRA, IL1A, CYP1A1, SNCA, HSD11B1, ADORA2A, ERBB2
